Paper: PMC13660830
Gene lists read by software from the paper's tables and supplementary files (Rummagene). Names were converted to human gene symbols, whatever the organism studied; row order is not kept.

Column: ADMA-38-e74560-s001.docx-1-Gene_Symbol
Genes (63): TEAD4, MAP2K3, CD9, FN1, PTCH1, TLN2, TEAD3, ACTA1, MAP7D3, CLDN11, HRAS, DKK1, ITGA5, AXIN2, MYL9, ACTA2, FHOD1, VIL1, CDHR1, TGFB1, LOX, MMP2, RAP1GAP2, SAV1, ZYX, AMOT, COL3A1, CDH11, MUC1, CDH1, SULF1, LATS2, WWC2, TWNK, FZD7, FRZB, ANXA8, NFATC1, TIMP1, MYH9, ANXA8L1, AKT3, MYL1, ITGA1, DIAPH2, NLRP2, AMIGO2, DSP, COL1A1, SMAD7, CLDN4, BGN, FMOD, PRKCA, MUC3A, GLI3, PODXL, JAM3, CCN2, GJA1, MYO1E, COL1A2, PCDH10

Column: ADMA-38-e74560-s001.docx-2-Gene_Symbol
Genes (51): AKAP12, CALB1, ESPN, JAG1, OTOF, KCTD12, HES1, SPARC, COL21A1, EPHA7, SPP1, FOS, TRDN, MYO7A, VAT1L, FST, S100A13, PAX2, TIMP1, LDB2, MYO1E, DSEL, CDH23, LMX1A, TTYH1, EMX2, VASN, TBX1, NFIA, ATP1B1, SMOC2, APOE, EMP3, CNMD, SLCO1A2, TMC1, EGR1, COL14A1, PKDCC, PCDH15, EFNB2, MYL9, ATOH1, DIAPH2, FGFR3, KCNQ4, MYO6, RAB31, HK1, SOX10, STRIP2
